Gene lists read by software from the paper's tables and supplementary files (Rummagene). Names were converted to human gene symbols, whatever the organism studied; row order is not kept.

Genes (45): ALLC, ARHGAP22, ARRDC4, CABLES1, CCN1, CD200R1L, CD83, CPEB2, DDX10, DPH6, EPHA7, FOXP1, FSHR, GAS7, GPC5, GRM7, KLF5, MAML2, MEIS1, MTUS2, NAA25, NBAS, NFIB, PCDH9, PLPPR5, PLXDC2, PRKACB, PTGER3, RALGPS2, SLC27A2, SMCO4, SNAP25, SP6, STMN4, SVIP, TENT5A, TMEM97, TMTC1, TTC29, VCX3A, XK, ZBTB11, ZDHHC20, ZNF496, ZNF516
Column: pone.0076978.s013.docx-0-Gene
Caption: 8.24×10−4 (Table 1). All Maternal Main Effect results with CMH P<10−4 are listed in **Table S5**  Top results ( P <10−4) from the CMH test of allele frequencies in the maternal samples. (DOCX)  Click here for additional data file

Genes (25): BAMBI, BTG1, C3orf38, CNTNAP4, DCHS2, DNAJA4, EPHA3, FHIT, FMN1, HDAC9, KDR, LDB2, MARCKS, MARF1, MTR, PALM2AKAP2, PARP15, PCDH7, PCDH9, PRKCI, RAD50, ROBO2, RORA, RPRM, SPRY2
Column: pone.0076978.s015.docx-0-Gene
Caption: = 0.01 (Table 1). All Maternal Heterozygous results with CMH P<10−4 are listed in **Table S7**  Top results ( P <10−4) using the “Maternal Heterozygous” model of transgenerational epistasis. (DOCX)  Click here for additional data file

Genes (35): ASIC2, CAGE1, CDH11, CIT, CNTN4, CSNK1G3, DCC, EDIL3, EFNB2, EML6, ETFBKMT, GAB1, GNAI1, GOT2, KIF2B, LAMA1, LY86, MYH9, MYO3B, PIP5K1B, RGMA, RNF150, RTN4, SCD5, SDHAF3, SEMA3C, SEMA6A, SLC14A2, SLC35F3, SNTG1, SNX29, SOX11, SPATA17, TRIM2, TYMS
Column: pone.0076978.s014.docx-0-Gene
Caption: = 1.41×10−4 (Table 1). All Offspring Heterozygous results with CMH P<10−4 are listed in **Table S6**  Top results ( P <10−4) using the “Offspring Heterozygous” model of transgenerational epistasis. (DOCX)  Click here for additional data file

Genes (44): APP, ATG10, BCAS1, C1orf87, CBLN2, CCDC60, CDH2, CHMP2B, CSMD1, DCTD, EDEM1, EDNRB, EXOC2, FAM241A, GABRB3, GNG4, GOT2, GPR161, INSC, KCNC2, MACROD2, MAGI2, MAML3, NCAM2, NFIA, NRXN1, OSBPL10, PARP1, POU2AF2, PPARGC1A, PPEF2, PPP1R9A, RELN, RIPK2, SCARB1, SDK1, SF3B1, SLC14A2, SLC7A8, STPG2, TMPRSS11D, TRIM2, XG, ZNF516
Column: pone.0076978.s016.docx-0-Gene
Caption: P = 0.0326 (Table 1). All Difference results with CMH P<10−4 are listed in **Table S8**  Top results ( P <10−4) using the “Difference” model of transgenerational epistasis. (DOCX)  Click here for additional data file

Genes (40): ABCB5, ACTN2, ADCY8, AKIRIN2, AMPH, ARG1, ARPP21, ATP1B1, BANK1, CACNB2, CD83, CHSY3, CNTNAP2, COL22A1, CSMD1, DYRK2, ELAVL2, FAM135B, FZD6, GALR1, GCH1, MAGI3, MAP3K20, MGST3, NECTIN3, NETO1, NLGN4X, NXPH2, PKHD1, RAPGEF4, RORA, RTN4, RUFY1, SMARCE1, SPATA13, STAC, TCF4, TENT4A, TRDN, WWOX
Column: pone.0076978.s012.docx-0-Gene
Caption: 9.90×10−6 (Table 1). All Proband Main Effect results with CMH P<10−4 are listed in **Table S4**  Top results ( P <10−4) from the CMH test of allele frequencies in the proband samples. (DOCX)  Click here for additional data file

Paper: PMC3811986
